Paper: PMC9320837
Source: Rummagene, which extracts columns of genes from supplementary tables. Genes are given as human symbols even where the study used another organism, and not in the table's order.

Column: CBIN-46-1047-s001.xlsx-Mutations-Gene; CBIN-46-1047.nxml--Gene
Caption: along the exonic sequences of 16 genes related to prostate carcinoma were detected (Table **S1**)  Supporting information  Click here for additional data file
Genes (16): APC, AR, ATM, CDK12, CHD1, COL5A1, FOXA1, KMT2D, MED12, OR5L1, PIK3CA, PTEN, RB1, SPOP, TP53, ZFHX3
